Source: Rummagene, which extracts columns of genes from supplementary tables. Genes are given as human symbols even where the study used another organism, and not in the table's order.

Genes (6): CD44 GAPDH KDM5A KDM5B KDM5C KDM5D
Column: 41598_2023_44536_MOESM10_ESM.docx-0-Antibody
Caption: Supplementary Information 10

Paper: PMC10600175
